Paper: PMC9977315
Source: Rummagene, which extracts columns of genes from supplementary tables. Genes are given as human symbols even where the study used another organism, and not in the table's order.

Column: jciinsight-8-163101-s103.xlsx-Flow_antibodies_list-Unnamed_0
Caption: Supplemental table 3
Genes (5): PTPRC CD8A FAS CD4 CD28
